Source: Rummagene, which extracts columns of genes from supplementary tables. Genes are given as human symbols even where the study used another organism, and not in the table's order.

Genes (5): TLR9, CD40, TLR3, CSF1R, ATM
Column: fonc-12-1020606.nxml--Target
Caption: summary of additional recent clinical trials combining radiotherapy and macrophage targeting is shown in **Table 1**  Table summarizing latest clinical trials combining radiotherapy and approaches which may impact macrophage recruitment or functionATMCD47/SIRPαCD40CSF-1RCCR2/CCR5PI3KγTLR3TLR7/9TLR9

Paper: PMC9559862
